Paper: PMC12025515
Gene lists read by software from the paper's tables and supplementary files (Rummagene). Names were converted to human gene symbols, whatever the organism studied; row order is not kept.

Column: cells-14-00575.nxml-Table_1-GENE
Genes (15): BDNF CREM DUSP6 EGR4 FOS FOSL2 HOMER1 IER2 JUNB NR4A1 NR4A2 RGS2 RPS13 SIK1 SRF

Column: cells-14-00575.nxml-Table_1-GENE_1
Genes (15): BCL2L11 CREBRF DSTYK ETS2 FBXL3 GSE1 IER5 KLF11 KLF15 NR4A3 PIK3IP1 PLXNA2 TXNIP ZEB2 ZKSCAN1
